Paper: PMC10681903
Gene lists read by software from the paper's tables and supplementary files (Rummagene). Names were converted to human gene symbols, whatever the organism studied; row order is not kept.

Column: 41590_2023_1661_MOESM4_ESM.xlsx-Fig_1_e_f_g_and_extended_data_1-Unnamed_23
Caption: **Source data**  Figs. 1–8 and Extended Data Figs. 2, 4–7, Data for graphs depicted in Figs. 1–8 and Extended Data Figs. 2, 4–7
Genes (9): CD4, CD163, FCGR1A, MRC1, IL17A, IL10, CD14, CXCR4, CD226

Column: 41590_2023_1661_MOESM4_ESM.xlsx-Fig3_a_b_c_e_and_extended_Fig_4-Unnamed_0; 41590_2023_1661_MOESM4_ESM.xlsx-Fig_3b-Unnamed_6
Caption: **Source data**  Figs. 1–8 and Extended Data Figs. 2, 4–7, Data for graphs depicted in Figs. 1–8 and Extended Data Figs. 2, 4–7
Genes (747): PRKCB, SKI, SELE, MAPK14, CD86, IFIT1, MEF2D, LCK, THY1, PTAFR, PTGER3, MR1, DUSP4, DDIT3, MAFF, CFD, NCF4, C5, KIR2DL4, HSD11B1, CD44, CLEC7A, CDH5, EIF2AK2, PDCD2, BST2, FPR2, ITGA2B, BATF, B3GAT1, LGALS3, GRB2, CD22, RIPK2, RORC, TRAF3, STAT3, CD5, STAT5A, PRKCA, IL2RA, BCL2L1, IL12A, CYSLTR2, CD207, IL12B, TNFRSF4, CASP2, CD247, CR1, CCL20, CCL23, ATM, IL22RA2, CTSC, VTN, IL1R2, LEF1, CD40LG, STAT1, ITGA5, ATG10, MAP2K6, IL10, NOTCH2, MAF, PSMB9, OAS2, CFP, RUNX1, CLEC6A, IDO1, FLT3LG, IFNAR2, C4BPA, CD3E, CD48, HSPB2, CCL7, ISG20, TNFAIP3, SMAD2, TRAF1, GP1BB, LAMP3, RELB, IL18RAP, CD46, TGFBI, IL18R1, NUP107, S100A9, CDKN1A, CEBPB, CXCL9, REPS1, MYL2, KLRG1, MAPK8, ARHGDIB, SIGIRR, MAP2K1, CCL17, HLA-DRB1, RAG1, FCGR1A, TRAF5, MAPK1, TARP, IL17A, CTLA4, LAG3, LILRB1, ATG5, EBI3, IRAK3, IL13RA1, IL33, LIF, LTF, CXCL11, IL20, C1QB, SHC1, TOLLIP, SLAMF7, TNFSF15, NOTCH1, FADD, IKBKB, CXCL1, CASP8, SLAMF1, TNFSF4, TRADD, TPSAB1, CD59, ICOS, TNFSF11, GTF3C1, CD96, ATG12, CHIT1, IL17F, MAP3K5, NCR1, PSMB7, MPPED1, IRF5, ICAM2, ITGA4, IL17RA, TNFSF13, CEACAM3, IFNL1, IL36R, CLEC5A, RAC1, BCAP31, TP53, CD70, SMPD3, TLR8, ITLN2, LILRA5, SERPING1, MBP, IFNGR2, SPP1, NOD2, IL4R, TBK1, HLA-DMA, KLRC1, HLA-DQA1, GPR183, DEFA1, TNF, KEAP1, PSMB5, C3AR1, FAS, HAMP, LIMK1, TNFRSF18, MAP2K4, FCGR2A, CSF3R, PTGDR2, THBS1, TICAM1, MUC1, HMGN1, LAIR1, CD83, C1QA, PDGFB, ENTPD1, SELL, NOD1, EDNRB, HMGB1, MME, CD14, BID, IRF1, SMAD7, GNB1, MRC1, IRAK4, CD24, CUL9, ICAM3, MCL1, STAT6, TNFRSF8, ICAM4, PIK3C2G, TAP2, RIPK1, CARD9, IKZF1, CD244, AHR, HMGB2, FCGR2B, RPS6KA5, LCP2, MSR1, IL33R, SIGLEC1, IL6ST, TLR1, IKZF3, MAX, EWSR1, ADA, IL23A, IL17B, CISH, LTK, GNGT1, C7, PAX5, CX3CR1, MAP4K2, JAK2, HSPB1, IRAK1, IFI35, IDO2, CXCL3, IRGM, CX3CL1, MAP3K7, FYN, KNG1, MASP1, SMAD3, NCAM1, LTB4R, TNFRSF11A, SLC2A1, NFATC2, IL21R, CCR4, GPI, GZMA, CXCR2, PSMB8, IL10RB, DAXX, ICOSLG, PDGFRB, KLRD1, FLT1, JAK1, IFIT3, CLU, MALT1, TAPBP, CEACAM8, NOS2, CYSLTR1, IL19, S100A8, HFE, TAL1, IFNGR1, CD274, AIRE, CCL4, TGFBR1, PLAU, CD1D, B2M, TNFSF13B, FOXJ1, RTRAF, BAD, CCR2, TNFRSF1B, TRAF2, CD40, EGR2, RIGI, ATF2, XCL1, IL1RAP, PTPRC, ITGAX, LILRB5, CCL3, NFKBIZ, TLR2, APP, NFATC1, GZMM, MAP4K1, ALOX12, IFI16, CASP3, PRF1, ATG16L1, RRAD, IL1R1, BCL2, SOCS3, KLRB1, FXYD2, CD79A, LILRA1, MS4A1, C8A, IL18, BLNK, RAPGEF2, MIF, ABL1, BTLA, NFE2L2, TLR4, PYCARD, CCR8, PLA2G4A, PSMD7, TNFRSF14, HLA-DOB, LILRB2, IL7, IL7R, CSF2RB, CR2, MEF2A, CFB, IL1A, LILRA2, HLA-A, MAVS, TGFBR2, CD74, NFKB2, CD80, CEACAM6, IGF2R, MARCO, HSH2D, TAGAP, IFNB1, RNASEL, LTBR, SYT17, IFIH1, TWIST2, CXCL13, C4A, TNFSF10, CCL19, ETS1, PTPN6, S1PR1, SELPLG, NFIL3, CCL2, CCR6, PTPN2, KLRC3, PTGER1, PLA2G2E, TNFRSF17, CSF1R, CSF2, KIR3DL3, IRF8, TNFRSF13C, ITGA6, MAFK, MAPKAPK2, IL6, MAPKAPK5, CD99, RAF1, C4B, PPARG, TRAF6, KLRF1, CCR5, ITGAM, POLR1G, IL9, C2, ANP32B, IL27, CCL13, KIR3DL2, CFL1, CAMP, GNLY, TLR9, SRC, FCER1A, OXER1, PDGFA, RHOA, PECAM1, XCR1, PTGIR, IL2, CXCR6, LILRA6, IL5, IL10RA, PLAAT4, ITGB2, IFNL2, ITLN1, CSF1, CD82, FOXP3, CD27, KLRF2, C8G, CD276, ARG2, CXCL2, BATF3, CCL11, FCGRT, IL21, IL5RA, IL1B, CD34, CD2, ZBTB16, CXCL6, PRG2, FN1, IL11, CHUK, CD55, HLA-B, CD47, PTGER4, GFI1, NLRP3, TYK2, APOE, TNFRSF13B, LTA, IRF3, CMA1, ITGAL, CIITA, IL6R, CMKLR1, PPP1R12B, IKZF2, CXCR3, FCAR, CXCR1, CD1A, IL2RG, FOS, SIRPA, CD68, CXCL12, STAT2, CD53, VCAM1, CCL18, HIF1A, CFH, LILRB4, AKT3, GBP1, TREM2, KLRC2, XBP1, TIRAP, LY96, JUN, BCL10, CSF3, IRGC, MAP3K9, CXCL10, IRF7, TGFB3, EGR1, FUT5, MBL2, CD4, OAS3, CCL21, NT5E, FKBP5, TLR6, PLA2G2A, F13A1, IL22, CCL16, ALOX5, ELK1, DEFB1, CD79B, ZEB1, CD3G, IFNG, RELA, CCL26, CLEC4A, JAK3, PML, TRAF4, CCR1, PRKCD, ROCK2, IL12RB2, MYC, FCER1G, MX2, TLR3, KLRK1, IFI44, C1R, TCF4, MAFG, KIR3DS1, IL15, GATA3, CCR7, CD1C, CD69, TNFSF12, MEF2C, CD38, HLA-DPA1, MAPK11, MAPK3, MASP2, ITGAE, ABCB1, TAP1, CCR3, PSMC2, PLAUR, ICAM1, ATG7, TCF7, MYD88, CD164, OASL, PDCD1, CCL8, CD8B, C1S, PTGER2, NFATC4, PLCB1, IL3, AREG, IL23R, GNAS, USP9Y, IKBKE, MKNK1, CD6, CD1B, CXCL5, CCR10, CD58, MMP3, PTGS1, ITGB1, CRADD, MAP3K1, CASP1, CCL1, CD3D, IFNAR1, KIT, IL4, CTSG, IL11RA, IFNA2, BCL6, EOMES, BORCS8, IFITM1, IL1RN, GNAQ, TNFSF8, UBE2L3, GZMH, GZMK, TIGIT, PTPN22, ICAM5, LAIR2, TGFB1, CCRL2, MMP9, KCNJ2, C1QBP, DEFB103A, PDCD1LG2, ALOX15, TNFAIP6, PMCH, TBX21, HRAS, HLA-C, NEFL, IL16, HLA-DPB1, CD9, TFRC, CD36, TNFSF18, LILRB3, LILRA3, SYK, CD19, TYROBP, STING1, BAX, ZNF205, CCND3, MX1, DOCK9, CD209, CCL24, FASLG, AGER, LTB, IFNA4, TNFSF14, IRAK2, CD28, C9, TGFB2, TSLP, DPP4, IL13, IFNL3, CD7, STAT5B, CCL15, LITAF, NFKBIA, NFKB1, TNFRSF9, HLA-DQB1, PTGS2, SLAMF6, AICDA, CLEC4E, SH2D1A, TBXA2R, ZAP70, C6, MS4A2, HAVCR2, ARG1, BTK, BCL3, LILRA4, HLA-DRA, NR3C1, CXCR4, CD163, C8B, IL12RB1, HDAC4, CEACAM1, VSIR, CYBB, CCL5, BLK, BCL2L11, IFIT2, MAP4K4, ILF3, KIR3DL1, CCL22, FEZ1, LTB4R2, SMAD5, PTGFR, IL26, BIRC2, PIGR, PRDM1, SOCS1, NOX1, PTK2, CFI, STAT4, IL2RB, NFATC3, DEFB4A, EIF2A, IRF4, CRP, CD1E, CTNNB1, CTSS, POU2F2, CDC42, PSMB10, RAG2, CD160, C3, HLA-DMB, CASP10, TLR5, GZMB, CREB1, ELP1, OAS1, KLRG2, CXCL8, CD8A, TLR7, CD81, PLA2G6, IKBKG

Column: 41590_2023_1661_MOESM4_ESM.xlsx-Fig_3c-Unnamed_3
Caption: **Source data**  Figs. 1–8 and Extended Data Figs. 2, 4–7, Data for graphs depicted in Figs. 1–8 and Extended Data Figs. 2, 4–7
Genes (70): ITGB1, RAC1, BIRC2, CSF1, GZMB, MMP9, IFI16, CD53, IL15, NUP107, SLC2A1, IL10RB, MAX, IGF2R, TNFSF14, PTPN2, EIF2A, MAP4K4, CDC42, RELA, CXCL6, TGFB1, IL7R, MAP2K1, DAXX, IL6ST, C5AR1, FOXJ1, TGFB2, MAP2K6, IFNG, BCL2L1, UBE2L3, JAK2, BCAP31, MAP2K4, CD59, TRAF3, CD68, CCL7, CTSC, ATG5, IL4R, MAFF, IL1B, CXCL1, FAS, FCGR2B, HIF1A, CCL17, IL1RAP, CCL2, MAPK8, IFNAR2, ANP32B, PSMD7, MAPK1, CXCL11, CXCL2, RHOA, GNB1, CXCL3, CD44, LGALS3, ROCK2, CASP3, IFNGR2, PSMB7, JAK1, IL1RN

Column: 41590_2023_1661_MOESM4_ESM.xlsx-Fig_3c-Unnamed_6
Caption: **Source data**  Figs. 1–8 and Extended Data Figs. 2, 4–7, Data for graphs depicted in Figs. 1–8 and Extended Data Figs. 2, 4–7
Genes (66): NCAM1, TGFBR2, IKBKE, BLNK, CRADD, HDAC4, MAPK3, USP9Y, PTPN6, CD36, STING1, LILRB5, CASP1, IFNAR1, CAMP, MME, IRF3, HLA-A, RIPK1, SKI, CD4, TNFSF13B, ILF3, TRADD, FN1, IL17RA, MKNK1, CSF3R, IL11RA, RAF1, ELP1, ITGAM, CSF1R, LILRB3, TYK2, CFP, TNFSF13, S100A8, SYK, HSPB1, CD1B, KIR3DL2, S100A9, CCR1, ITGAL, ALOX5, PRKCD, MAP3K7, ICAM3, TGFBR1, FOS, RPS6KA5, KIR3DS1, ITGB2, IKBKG, TWIST2, MAP4K2, STAT6, OAS3, C1QB, IGF2R, FCGRT, CXCR2, HSD11B1, TNFSF12, CARD9

Column: 41590_2023_1661_MOESM4_ESM.xlsx-Fig_6a_and_extened_Fig_6-Normalized_count; 41590_2023_1661_MOESM4_ESM.xlsx-Fig_6b-Unnamed_5; 41590_2023_1661_MOESM4_ESM.xlsx-Fig_6_c_d_e_and_extended_Fig_6-Normalized_count; 41590_2023_1661_MOESM4_ESM.xlsx-Fig_6_c_d_e_and_extended_Fig_6-Unnamed_1; 41590_2023_1661_MOESM4_ESM.xlsx-Fig_6d-Unnamed_5
Caption: **Source data**  Figs. 1–8 and Extended Data Figs. 2, 4–7, Data for graphs depicted in Figs. 1–8 and Extended Data Figs. 2, 4–7
Genes (746): MBP, OAS1, KLRG1, CD1C, MS4A1, NOX1, HLA-DRB1, ABL1, FYN, CDKN1A, IKBKG, IRAK2, KLRG2, BATF, CRADD, TREM2, NCF4, MEF2A, NCR1, IFIH1, IL22RA2, LILRA6, IKZF1, TAP2, IL12RB2, ITGA6, ATM, CCL8, USP9Y, RELA, HSH2D, ARG2, IL33, MASP1, ALOX5, LCK, CD59, DPP4, CXCR1, IL27, CCL26, HLA-DQA1, CCL3, IL6, DOCK9, KLRF2, GP1BB, CD81, IL18R1, XCL1, MME, ICAM1, CFP, CRP, RUNX1, NFATC3, IL21, IL10RB, C8B, NFKBIZ, TBK1, CCL20, MMP9, NLRP3, GPI, LTB4R, MIF, SOCS3, CCR10, CD1E, NOTCH2, IL1RN, CMA1, TIRAP, EDNRB, KIR3DL2, IRAK1, IL26, KIR3DS1, HIF1A, MCL1, CMKLR1, CD24, OAS3, FLT3LG, KLRC2, TRAF6, SELPLG, JUN, SMAD3, CASP2, C3AR1, IL2RA, EGR1, PDGFB, SLAMF7, NFATC2, FKBP5, EIF2A, TAP1, CLEC4A, REPS1, PSMB10, CD53, MALT1, PSMB7, HMGB2, MS4A2, IL18RAP, CCL17, PLA2G2A, HLA-DPA1, MAPK11, CLEC4E, CCL15, CD99, GZMA, S1PR1, IKBKE, TWIST2, CD44, ICOS, C1QA, BIRC2, MEF2C, CD19, TBXA2R, CD244, LILRB4, TLR4, ITGAX, TNFRSF11A, ITGA4, EIF2AK2, IL11RA, CD5, GBP1, LTK, IL1A, RAPGEF2, IFIT1, LILRB2, TCF7, SH2D1A, TCF4, PPARG, APOE, KLRF1, C6, TNF, CCL24, CD209, MAPK14, CD22, FOS, ICAM4, KLRB1, IL17F, MAP3K1, MKNK1, TNFRSF13B, GNAS, THY1, NFKB1, LTA, FCGR2A, EGR2, BCL2L11, RHOA, HLA-DQB1, SKI, CR1, MSR1, CLEC7A, MAP3K7, PRG2, IL17RA, IRF7, MAPKAPK2, PDCD2, BCL6, CD34, PSMB8, IL19, OASL, MEF2D, CD48, DEFB103A, ZEB1, TNFSF11, TGFBR1, ITLN1, ICOSLG, SERPING1, FN1, ITGB1, CD82, IFNG, HLA-B, IL4R, LAIR2, TRAF2, CFD, CD38, MAP3K5, VCAM1, CCL2, FASLG, CUL9, IL12RB1, CD3E, CCL19, GZMM, PDCD1, B2M, TNFRSF17, CTSS, CHIT1, JAK2, TGFB1, TLR3, GNAQ, SMAD2, LILRB3, IFI16, TNFRSF18, CSF1, CEACAM3, CCL16, FEZ1, GZMH, STAT5A, AGER, SIGLEC1, CD28, CTSC, CCL21, ATG10, LIF, NFATC1, VTN, IL13RA1, CD68, MAP2K1, B3GAT1, SMPD3, TP53, ZBTB16, PLA2G6, IKBKB, GPR183, ITLN2, NFKB2, C5, MBL2, PTGIR, PYCARD, IL2, IRF8, CD79B, CD70, IL23A, NOS2, APP, FXYD2, PLAAT4, BCL3, CD96, CD8A, GZMK, TGFBI, CXCL10, TNFSF4, C1QBP, ITGAL, CSF2, CD2, IL6R, NEFL, MAPK8, KCNJ2, PTGDR2, IL10, HRAS, TLR2, TNFSF18, ELP1, ATF2, PRKCB, C4BPA, TNFSF13, IRF5, MAP2K6, MYD88, IL3, PTGS1, IL22, CTLA4, IGF2R, CD6, CLEC6A, CEACAM8, HMGB1, TLR7, DEFB4A, CD14, NT5E, PRKCD, CCL11, PIGR, PTGER4, IDO2, IL1B, NFATC4, PDCD1LG2, IL5, UBE2L3, HFE, HLA-DMA, CLEC5A, SELL, SMAD5, CCR5, IL6ST, SLC2A1, CFH, FCGR2B, C4A, CEACAM6, PML, TGFBR2, IL17A, HLA-A, CXCL11, CISH, MAF, BTLA, RPS6KA5, NR3C1, HLA-DMB, ELK1, ICAM5, SELE, CXCR4, C9, C1R, KEAP1, XCR1, MAPK1, KIR3DL1, CD86, PTPN22, ENTPD1, CD207, TRAF4, CCL4, BLK, CXCL6, SIGIRR, IL23R, MAFK, PTPN2, CSF3R, NUP107, LGALS3, AKT3, CR2, CXCR6, F13A1, CCL7, SYT17, PTAFR, FOXJ1, TNFSF8, DEFB1, STING1, TNFAIP3, MYC, DUSP4, CSF3, STAT6, ALOX15, RAF1, CD79A, STAT2, PLA2G4A, MAVS, BCAP31, RAG1, IL2RG, MAPKAPK5, ICAM2, MAP4K1, BCL2, POU2F2, IL13, IFNAR2, PLAUR, IFI44, IFNL1, ALOX12, IRF1, CCR3, POLR1G, STAT3, DDIT3, OAS2, MYL2, ARHGDIB, CD36, NOD2, HLA-DRA, MX2, TLR1, AIRE, BCL2L1, TLR5, FCGR1A, ITGAE, HDAC4, ITGB2, TYK2, C3, TRAF5, STAT4, CDH5, CXCL8, ITGAM, RIPK2, TNFRSF14, ABCB1, TNFRSF1B, PTPN6, CD274, LILRA4, NFIL3, IFNL2, CTNNB1, CXCR3, LILRB5, TYROBP, CYBB, DAXX, FCER1G, ITGA5, ATG5, CD160, ZAP70, TAPBP, ATG12, LILRA2, MAP2K4, LY96, CX3CR1, LTB4R2, C8G, TNFSF12, BID, MASP2, ATG16L1, CXCL12, ISG20, IL4, CSF1R, TBX21, CD1A, IFITM1, FOXP3, FCGRT, CFI, BATF3, BORCS8, AREG, RORC, C7, PLAU, CD164, MPPED1, PSMB5, IRAK4, LILRA3, CCR4, EBI3, CFL1, MR1, FCER1A, SRC, MAP4K2, CCL1, SPP1, LAIR1, CASP8, TRAF1, TNFSF13B, FUT5, IL17B, CXCL1, MRC1, C8A, CXCL2, CHUK, CD46, CD1D, IL33R, PPP1R12B, CCRL2, HAMP, CSF2RB, IL9, RELB, PECAM1, RIPK1, STAT5B, TNFAIP6, SOCS1, KLRC1, JAK3, GNLY, TAL1, JAK1, CCR7, CCL18, LTB, LCP2, KLRK1, C1S, IRGM, LTF, CTSG, IL2RB, SLAMF6, IRF4, IFNGR2, EOMES, CD7, CLU, PSMB9, IL7R, CASP10, CEBPB, CXCL13, KLRC3, IFNA4, SHC1, CCR8, HAVCR2, ATG7, PDGFA, PTPRC, IFNAR1, TRADD, PLCB1, KNG1, CCL22, CYSLTR2, CASP3, CCL23, TRAF3, PAX5, SYK, FCAR, CD74, CAMP, THBS1, MUC1, ICAM3, BLNK, CD55, CD4, IL5RA, CD8B, IFIT3, GNB1, EWSR1, FPR2, IRF3, GFI1, LTBR, PIK3C2G, HSPB2, TNFSF14, SMAD7, TGFB3, MAP4K4, CD40LG, CXCR2, IL16, TNFSF15, GTF3C1, TNFRSF9, IFNB1, S100A8, CD58, CD3G, AICDA, KIR3DL3, PRF1, CD276, CD40, IL7, ITGA2B, PTGER2, PSMD7, IFNA2, TLR8, CDC42, NFKBIA, IL18, CD80, MAX, ARG1, CD163, TFRC, MARCO, CD69, IKZF2, LIMK1, TNFRSF8, ADA, IL1RAP, MAFG, HLA-DOB, CCR2, IRGC, CX3CL1, HSD11B1, NOTCH1, LILRA1, IFI35, HSPB1, LAMP3, PTGER1, C4B, ANP32B, SIRPA, S100A9, C5AR1, BCL10, IL10RA, RIGI, TNFSF10, IL21R, PDGFRB, LITAF, LILRA5, CD47, MAPK3, CD27, CFB, CD83, HMGN1, IL36R, BAX, PTGS2, IL20, MMP3, STAT1, IFNGR1, CARD9, TSLP, TLR6, NCAM1, IL12A, FAS, TARP, IKZF3, TAGAP, IDO1, CYSLTR1, CCR6, C2, OXER1, TLR9, KLRD1, SLAMF1, TOLLIP, PTK2, MAP3K9, DEFA1, ZNF205, CREB1, LAG3, TIGIT, NFE2L2, ETS1, PMCH, IRAK3, FADD, TNFRSF4, CXCL3, TGFB2, CCND3, AHR, HLA-C, IL15, IL11, MAFF, HLA-DPB1, TNFRSF13C, PSMC2, CCL13, C1QB, CCL5, CCR1, PRDM1, CXCL9, RRAD, CD1B, PTGFR, CD247, CD3D, RAC1, GNGT1, NOD1, CASP1, KIR2DL4, LILRB1, GZMB, RAG2, KIT, ROCK2, IFIT2, GATA3, IL12B, TPSAB1, MX1, IFNL3, CIITA, LEF1, XBP1, FLT1, CD9, IL1R1, PTGER3, TICAM1, BTK, ILF3, CXCL5, PRKCA, IL1R2, PLA2G2E, BAD, BST2, GRB2, CEACAM1, RNASEL
